Source: Rummagene, which extracts columns of genes from supplementary tables. Genes are given as human symbols even where the study used another organism, and not in the table's order.

Genes (5): CAP1, FLG, KLK5, KLK7, SPINK5
Column: CMJ-129-295.nxml--Genes
Caption: Dalian, China and the primers used in this study were designed as shown in **Table 1**  The primer sequences of target and housekeeping genes for quantitative RT-PCRβ-actinFLGMatriptaseCAP1SPINK5KLK5KLK7Caspase14

Paper: PMC4799573
